Paper: PMC9133090
Source: Rummagene, which extracts columns of genes from supplementary tables. Genes are given as human symbols even where the study used another organism, and not in the table's order.

Column: 41598_2022_Article_12773.nxml--0_5_M_Reagent_CaCl
Caption: tube tests were designed for investigation. And the experimental conditions are shown in Table **1**  Experimental conditions for PAA tolerance tests and precipitation testsF1F2F3F4F5F6F7
Genes (6): C2, C3, C4A, C5, C6, C7

Column: 41598_2022_Article_12773.nxml--0_5_M_Urea_acid_urease_5_g_L
Caption: tube tests were designed for investigation. And the experimental conditions are shown in Table **1**  Experimental conditions for PAA tolerance tests and precipitation testsF1F2F3F4F5F6F7
Genes (5): ATP5PF, F2, F3, F5, F7
